Gene lists read by software from the paper's tables and supplementary files (Rummagene). Names were converted to human gene symbols, whatever the organism studied; row order is not kept.

Genes (5): GAPDH MRC1 CD86 FLT1 VEGFA
Column: iovs-66-1-21.nxml-Table-Gene

Paper: PMC11725990
